Paper: PMC10601195
Gene lists read by software from the paper's tables and supplementary files (Rummagene). Names were converted to human gene symbols, whatever the organism studied; row order is not kept.

Column: 12920_2023_1697_MOESM2_ESM.docx-0-Gene
Caption: (p < 0.05). In addition, variants were classified as VUSs in 13 cases (Table **S2**)  Supplementary Material 2
Genes (13): CEP290 MAP2K2 GLI2 FIG4 PTCH1 FAT4 COL11A1 KMT2C MED12 MAGEL2 NEB L1CAM TRAF7
